Paper: PMC6133922
Gene lists read by software from the paper's tables and supplementary files (Rummagene). Names were converted to human gene symbols, whatever the organism studied; row order is not kept.

Column: 41598_2018_Article_31767.nxml--Ensembl_ID
Caption: total isoflavone concentrations was assessed for these 20 regions in the treatment group (Table **4**)  Spearman correlation (ρ) of methylation degrees (log-cpm) and (a) genistein, (b) daidzein and (c) total isoflavone concentrationsFDRBRCA1TERTBRCA2SERPINB5SCGB3A1RARBAPCGSTP1
Genes (9): APC BRCA1 BRCA2 GSTP1 OCA2 RARB SCGB3A1 SERPINB5 TERT

Column: 41598_2018_Article_31767.nxml--Gene_Symbol
Genes (8): APC BRCA1 BRCA2 GSTP1 RARB SCGB3A1 SERPINB5 TERT
